Paper: PMC4786872 (part 2 of 3)
Gene lists read by software from the paper's tables and supplementary files (Rummagene). Names were converted to human gene symbols, whatever the organism studied; row order is not kept.

Column: ncomms10963-s4.xlsx-Udeshi_et_all_2012_GG-sites-Unnamed_3
Caption: Supplementary Table 3Comparison with ubiquitomes
Genes (1084): AAAS, AAMP, AAR2, AARSD1, AATF, ABCE1, ABCF2, ABHD17B, ABHD6, ABI1, ABI2, ACBD3, ACO1, ACOT7, ACP1, ACSL3, ACSL4, ACTA1, ACTA2, ACTB, ADAR, ADARB1, ADI1, ADSL, AFG2A, AFG2B, AHCTF1, AHCY, AIMP1, AIP, AK2, ALAS1, ALDH18A1, ALDH1A2, ALDH9A1, ALDOB, ALDOC, ALG3, ALMS1, ALYREF, AMBRA1, AMPD3, ANAPC5, ANKRD54, ANXA6, AP2S1, AP5Z1, APEX2, ARHGAP9, ARHGDIB, ARHGEF1, ARHGEF2, ARHGEF3, ARHGEF39, ARID2, ARL6IP4, ARL6IP5, ARPC2, ARPC3, ARPC4, ARPC5, ATG3, ATIC, ATP13A1, ATP13A3, ATP1A2, ATP2A2, ATP2A3, ATP2B4, ATP5F1A, ATP5F1B, ATP5MK, ATP6AP1, ATP6V0D1, ATP6V1A, ATP6V1E1, ATP6V1F, ATR, ATXN3, AUP1, AURKB, BABAM1, BABAM2, BAZ1B, BCAP31, BKGD, BLOC1S1, BOLA2B, BPNT1, BRCC3, BRDT, BRK1, BSG, BTBD1, BTBD9, BTF3, BTN3A3, BUB3, BUD23, C5orf15, CACYBP, CAD, CALM2, CAMK2B, CAPRIN1, CARM1, CASP2, CASP6, CBL, CBLB, CBX1, CCDC14, CCDC22, CCDC66, CCNL1, CCNYL1, CCT3, CCT4, CCT7, CCZ1, CD1E, CD247, CD28, CD46, CD82, CD99, CDC23, CDC50A, CDC73, CDCA7, CDCA7L, CDK11B, CDK4, CDK9, CELF1, CELF2, CEP152, CEP295, CEP350, CEP55, CEP57, CEP70, CFAP36, CFL2, CHCHD2, CHD5, CHERP, CHI3L2, CHMP2A, CHST12, CHTF18, CHUK, CIP2A, CKLF, CLINT1, CLTA, CLTC, CLTCL1, CMIP, CMPK1, CMPK2, CMTR1, CNBP, CNOT10, CNPPD1, CNTROB, COG1, COMMD6, COPS2, COPS3, COPS5, COPS7B, COPS8, COPZ1, CORO1C, CORO7, CPSF1, CPSF3, CPSF6, CREB3L4, CRYZ, CSDE1, CSTF2, CTNNBL1, CUL3, CYB5B, CYCS, CYFIP2, DAXX, DAZAP2, DBN1, DCAF10, DCAF13, DCAF4, DCAF7, DCPS, DCTN1, DCTN3, DCUN1D1, DDA1, DDI2, DDX11, DDX20, DDX39A, DDX3X, DEGS1, DERL2, DGKA, DHDDS, DHFR, DHPS, DHRS13, DHX15, DHX16, DHX35, DHX9, DIABLO, DIAPH1, DIP2B, DIS3, DNAAF5, DNAH6, DNAJA1, DNAJA2, DNAJB6, DNMT1, DNTT, DOCK2, DPAGT1, DPP3, DPP9, DSTN, DTL, DTX3L, DUS3L, DUSP1, DUSP11, DYNC1H1, DYNLL1, DYNLRB1, DYSF, EDC4, EEF1G, EID1, EIF1AX, EIF2A, EIF2B4, EIF2S3B, EIF3B, EIF3CL, EIF3D, EIF3F, EIF3H, EIF3K, EIF3L, EIF4A1, EIF4E, EIF4H, EIF5A2, EIPR1, ELAC2, ELF2, ELP1, EMG1, EMSY, EPS15, EPS15L1, ERCC6L, ERI1, ESF1, EXOC2, EXOC4, EXOC5, EXOSC1, EXOSC2, EXOSC5, EXOSC7, EXOSC9, EXT2, EZH2, EZR, FADS2, FAF1, FAM162A, FAM50A, FANCA, FANCI, FARSA, FARSB, FASTKD1, FAT1, FBH1, FBL, FBXL3, FBXO22, FCRLB, FERMT3, FES, FHIP2A, FILIP1, FKBP1A, FLG, FUBP1, FURIN, FXR1, G3BP2, G6PD, GABRB2, GAPDH, GAR1, GART, GDI1, GDI2, GEMIN8, GFPT1, GGA1, GGA3, GGPS1, GIGYF2, GIMAP4, GIMAP5, GINS2, GIPC1, GLE1, GLIPR2, GLMN, GLYR1, GMFB, GNAS, GNB2, GPAA1, GPANK1, GPATCH8, GPS1, GRK2, GRK6, GSK3B, GSPT2, GSTO1, GSTP1, GTF2B, GTF2I, GTPBP4, GYS1, H2AC18, H2AC21, H2AC6, H2AC8, H2AZ2, H2BC12, H2BC17, H2BC5, H3-3A, HADH, HAND2, HAUS1, HAUS4, HAUS5, HAUS6, HAX1, HCFC1, HCST, HDAC10, HDLBP, HEATR1, HELLS, HENMT1, HERC4, HERC5, HGS, HIBCH, HJURP, HLA-A, HLA-C, HLTF, HMGA1, HMGB1, HMGCS2, HNF1A, HNRNPA1, HNRNPA2B1, HNRNPA3, HNRNPAB, HNRNPC, HNRNPD, HNRNPDL, HNRNPF, HNRNPH1, HNRNPH2, HNRNPH3, HNRNPK, HNRNPL, HNRNPM, HNRNPU, HNRNPUL1, HSD17B11, HSP90AA1, HSP90AB1, HSPA14, HSPA1B, HSPA8, HSPA9, HSPD1, HSPH1, HTRA2, HTT, IFI16, IFITM1, IFT122, IFT140, IGF2BP1, IGF2BP3, IK, IKBKE, IKBKG, IKZF1, IKZF2, IL32, ILF2, ILF3, IMP3, IMPDH2, INO80C, INTS11, INTS4, INTS7, IP6K2, IPO5, IQGAP2, IRAK1, IRF7, IST1, ITGB1, ITGB2, ITK, ITM2B, ITM2C, ITPA, ITPRIPL1, JAK1, JKAMP, JMJD6, JPT1, KAT6B, KBTBD2, KBTBD8, KCMF1, KCNAB2, KDM1A, KDM3B, KDM4A, KDM4B, KDM5A, KDM5B, KHSRP, KIAA0586, KIF11, KIF1B, KIF20B, KIF22, KIF5B, KIF7, KIRREL1, KLF13, KMT5A, KNL1, KRAS, LAIR1, LAP3, LAPTM4A, LARP4, LARS1, LAS1L, LASP1, LAX1, LCK, LCMT2, LCP1, LDHA, LDHB, LDLRAD4, LEO1, LMNB1, LNPEP, LPXN, LRCH3, LRRC41, LSM14B, LSS, LTAP1, LUZP1, MACROH2A1, MAD2L2, MAEA, MAGED2, MAGOH, MAP1S, MAP2K3, MAP3K2, MAP4K2, MAP4K4, MAP7D1, MAPK10, MAPK3, MAPKAPK3, MAPRE2, MARCHF6, MARF1, MAT2A, MAT2B, MATR3, MBNL1, MCL1, MCM3, MCM3AP, MCM4, MCM7, MDM2, MEAF6, MED12, MED16, MED21, MED23, MED25, MED27, MED4, METTL13, MFN1, MIB1, MICAL1, MIF, MIS18A, MIS18BP1, MKI67, MKRN2, MLST8, MMGT1, MOB1A, MORC3, MPDU1, MPP1, MSH6, MSMO1, MTA2, MTCH2, MTFR2, MTHFD1, MTMR9, MTO1, MTOR, MTX1, MUC13, MYB, MYBBP1A, MYG1, MYH9, MYL3, MYL6B, MYO1B, MYO1G, MYO7A, MYO7B, N4BP2, NAA15, NAA38, NAA50, NAP1L4, NAPRT, NBR1, NCAPD3, NCAPG2, NCAPH, NCBP2, NCKAP5L, NCKIPSD, NCOA4, NDC80, NDUFA13, NDUFB6, NEK7, NFXL1, NFYC, NGLY1, NLRC3, NLRC5, NME2, NOB1, NOMO1, NONO, NOP56, NPLOC4, NPM1, NRDE2, NSFL1C, NSUN2, NSUN5, NUBP1, NUCLEOLIN, NUDT16L1, NUDT21, NUDT22, NUDT5, NUF2, NUP160, NUP188, NUP205, NUP58, NYNRIN, OARD1, ODF2, OGA, OGFR, OGT, OSTM1, OTUB1, OTUD5, OTUD7B, PA2G4, PABPC1, PABPN1, PACRG, PAICS, PAIP2, PAK1, PAN3, PAPSS1, PARP14, PARP16, PARP4, PARPBP, PBRM1, PCBP2, PCID2, PCLAF, PCM1, PCNT, PCYT1A, PDCD5, PDS5A, PELI1, PES1, PEX19, PFDN5, PFDN6, PFKFB3, PFKP, PFN2, PGAM1, PGK1, PHF6, PHGDH, PIAS2, PIP4P1, PITPNB, PJA2, PKM, PKMYT1, PLCXD1, PLEC, PLEKHA2, PLEKHB2, PLEKHG4, PLRG1, PLS3, PMF1, PML, PNMA2, PNN, POLA1, POLH, POLK, POLR1B, POLR1C, POLR2A, POLR2B, POLR2F, POMT1, POP7, PPAN, PPDPF, PPIA, PPID, PPIH, PPP1CA, PPP1CB, PPP1R7, PPP2CA, PPP2R1B, PPP2R5D, PPP3R1, PPP4R1, PPP4R2, PPP6R1, PRAME, PRDX1, PRDX6, PRKAB2, PRKAR1A, PRKCA, PRKCH, PRKCQ, PRKCZ, PRKDC, PRMT1, PRMT2IP, PRPH, PRPS1, PRR12, PRR14L, PSMA1, PSMA2, PSMA3, PSMA4, PSMA8, PSMB10, PSMB5, PSMB7, PSMB8, PSMB9, PSMC2, PSMC4, PSMD14, PSMD4, PSMD8, PSMD9, PTBP1, PTBP3, PTDSS1, PTGES3, PTMA, PTOV1, PTP4A1, PTPN22, PTPN7, PTTG1, PTTG1IP, PUM2, PXMP2, PXYLP1, RAB11FIP5, RAB5A, RAB7A, RABEP2, RABGEF1, RABGGTB, RACGAP1, RACK1, RAD18, RAD21, RAD54L2, RALY, RAN, RANBP1, RANBP9, RAP1GDS1, RASGRP2, RBBP4, RBBP7, RBCK1, RBM14, RBM23, RBM39, RBM4, RBM4B, RBMX, RDH11, RFC3, RGS9, RHCE, RHOA, RHOH, RHOT1, RHOT2, RIT1, RNASEH2A, RNF114, RNF123, RNF213, RNF216, RNF38, RNF5, RNH1, RPA1, RPA2, RPA3, RPL10, RPL10A, RPL13, RPL23, RPL23A, RPL24, RPL3, RPL35A, RPL6, RPL7, RPLP0, RPRD2, RPS10, RPS27A, RPS3, RPS3A, RPS4X, RPS4Y1, RPS6KA1, RPS7, RPSA, RRM2, RTEL1, RTN3, RUNX1, RUNX2, RUVBL2, SAE1, SAMM50, SAT2, SCAF4, SCAMP1, SCAMP3, SCAPER, SDHA, SEC11A, SEC62, SEH1L, SELENOS, SELL, SERBP1, SGSM3, SGTA, SH2D1A, SH3GLB1, SHMT1, SIRT6, SIVA1, SIX6, SKP1, SKP2, SLA2, SLC15A4, SLC19A1, SLC20A1, SLC29A1, SLC30A5, SLC35D1, SLC3A2, SLC44A1, SLC7A1, SLC7A5, SLCO4A1, SMAD2, SMAD4, SMAP1, SMARCA4, SMARCB1, SMARCC2, SMARCD1, SMARCD2, SMARCE1, SMC1A, SMC2, SMC4, SMC5, SNF8, SNRNP70, SNRPE, SNRPG, SNU13, SNUPN, SNX3, SNX5, SP140L, SPART, SPC24, SPC25, SPCS1, SPCS2, SPECC1L, SPG11, SPG21, SPINT2, SPTLC1, SQSTM1, SRA1, SREBF1, SREBF2, SRRT, SRSF1, SRSF6, SRSF7, SSBP1, SSR2, ST13, STAM, STAT3, STAT5B, STK3, STMN1, STOX1, STX5, SUB1, SUMO1, SUMO2, SUMO3, SUMO4, SUPT16H, SUPT4H1, SUPT6H, SUV39H1, SYNE2, SYNGR1, TADA2B, TAF9, TAOK1, TAPBP, TBC1D10A, TBC1D2B, TBC1D31, TBL2, TCAF1, TCEAL2, TCEAL4, TCP1, TDP2, TECR, TEDC1, TESPA1, THEMIS, THOC2, THOC7, TIFA, TIMM23, TIMM8B, TLE5, TLN1, TMBIM6, TMCO1, TMEM131L, TMEM209, TMEM59, TMX1, TOM1, TOP2A, TOP2B, TOPORS, TP53BP2, TP53RK, TPI1, TPM3, TPP2, TPT1, TRAF2, TRAF4, TRAPPC13, TRAPPC3, TRAPPC4, TRIM11, TRIM14, TRIM21, TRIM23, TRIM26, TRIM27, TRIM28, TRIM38, TRIM4, TRIM41, TRIM5, TRIP12, TRMT112, TRNAU1AP, TRPC4AP, TSC2, TTC4, TTK, TTLL12, TTN, TUBA1A, TUBA1C, TUBA4A, TUBB2A, TUBB2B, TUT7, TXNL1, TXNL4A, TXNL4B, TXNRD1, TYMS, TYW1B, U2AF1, UBA1, UBA3, UBA6, UBA7, UBAC2, UBAP2L, UBASH3B, UBE2D3, UBE2G2, UBE2K, UBE2L3, UBE2S, UBE2T, UBE2V1, UBE2V2, UBE3A, UBE4B, UBL7, UBQLN1, UBR2, UBR5, UBR7, UBTF, UBXN1, UBXN6, UBXN7, UCK2, UCKL1, UFD1, UHMK1, UIMC1, UNG, UPF1, URB1, USP13, USP14, USP22, USP24, USP34, USP36, USP5, UTP18, VAMP1, VANGL1, VARS1, VCP, VCPIP1, VDAC2, VIM, VPS16, VPS45, WAS, WDHD1, WDR48, WDR59, WDR77, WDR82, WIPI2, WIZ, WRN, WRNIP1, WWOX, XBP1, XPNPEP1, XPO7, YBX1, YDJC, YIPF3, YOD1, YTHDF2, YWHAB, ZC3H11A, ZC3H12A, ZC3H14, ZC3H7A, ZC3HAV1, ZC3HC1, ZDHHC13, ZDHHC17, ZFAND2A, ZFAND2B, ZFAND5, ZFAND6, ZFHX4, ZFYVE28, ZKSCAN1, ZMYM2, ZNF143, ZNF254, ZNF277, ZNF324B, ZNF615, ZNF717, ZNG1E, ZNHIT6, ZUP1, ZWINT

Column: ncomms10963-s4.xlsx-Udeshi_et_all_2012_GG-sites-Unnamed_4
Caption: Supplementary Table 3Comparison with ubiquitomes
Genes (842): AAMP, AAR2, AARSD1, ABCA12, ABCD3, ABCE1, ABCF2, ABCG1, ABHD17B, ABI1, ACAT1, ACBD3, ACOT7, ACOX3, ACP1, ACSL3, ACSL4, ACTA1, ACTA2, ADAR, ADI1, ADSL, AGAP2, AHCTF1, AHCYL2, AIP, AK2, ALDH18A1, ALDH1A2, ALDH9A1, ALDOB, ALDOC, ALMS1, ANAPC2, ANKHD1, AP2S1, AP5Z1, APEH, APEX2, ARCN1, ARHGDIB, ARHGEF2, ARHGEF3, ARHGEF6, ARHGEF7, ARL6IP4, ARL6IP5, ARPC4, ASXL1, ASXL2, ATG3, ATIC, ATP13A3, ATP2A2, ATP2A3, ATP6AP1, ATP6V1F, ATXN3, AURKB, BABAM1, BABAM2, BAZ1A, BAZ1B, BCAP31, BCL11B, BCOR, BIRC2, BKGD, BLOC1S1, BOLA2, BRAT1, BRCC3, BTBD1, BTBD9, BTN3A3, BUB1, BUB3, BUD23, BZW1, CALM3, CAPN1, CAPRIN1, CAPZB, CARM1, CASP2, CCAR2, CCDC14, CCDC66, CCT3, CCT4, CCT6A, CCT7, CD1E, CD247, CD28, CD3D, CD3G, CD46, CD82, CD99, CDC23, CDC42BPA, CDC50A, CDCA7, CDK11B, CDK5RAP3, CDK9, CELF1, CELF2, CEP55, CEP57, CEP70, CEP78, CHD8, CHMP1A, CHTF18, CIB1, CIP2A, CKS1B, CLINT1, CLTA, CLTCL1, CNBP, CNOT10, CNPPD1, CNTRL, CNTROB, COG1, COPS2, COPS7B, COPZ1, CORO1C, CPN1, CPSF6, CREB3L4, CRTAP, CRY1, CRYZ, CSTF2T, CTBP2, CTNNBL1, DAXX, DAZAP2, DBN1, DCAF10, DCAF4, DCPS, DCTN3, DCUN1D1, DDAH2, DDX11, DDX17, DDX39B, DDX47, DDX5, DFFB, DGUOK, DHDDS, DHX35, DHX38, DHX9, DIABLO, DIAPH1, DIS3, DMD, DNAJB1, DNMT1, DNTT, DPAGT1, DPP9, DSTN, DTL, DTX3L, DUSP1, DUSP11, DYNC1H1, DYNLL1, DYNLRB1, DYSF, EDC4, EEF1A1, EHMT1, EID1, EIF1AX, EIF2A, EIF2S3B, EIF3B, EIF3C, EIF3D, EIF3H, EIF3K, EIF3L, EIF3M, EIF4A2, EIF4ENIF1, EIF4G1, EIF4G2, EIF4H, EIF5A2, ELAC2, ELF2, EML3, EMSY, ENO1, ERCC2, ESF1, ESYT1, ESYT2, ETS1, EXOC4, EXOSC9, EXT2, EZH2, FAF1, FAF2, FAM162A, FAM193B, FAM50A, FANCA, FANCD2, FANCI, FARSA, FARSB, FAT1, FBH1, FBXL12, FBXO21, FBXO22, FBXO7, FERMT3, FGFR1, FHIP1B, FHIP2A, FKBP1A, FLNB, FNBP1, FPGS, FRMD8, FUBP1, FURIN, FXR1, G6PD, GABARAP, GABRB1, GANAB, GAR1, GART, GDI1, GDI2, GGA1, GIGYF2, GIMAP4, GIMAP5, GINS2, GIPC1, GLE1, GLIPR2, GLMN, GLUL, GLYR1, GNAI2, GNAS, GNB1, GNB2, GNL3, GPAA1, GPANK1, GPATCH8, GPS1, GRK2, GRK6, GRWD1, GSTP1, GTF2B, GTF2I, GTPBP4, H1-1, H1-3, H2AC18, H2AC19, H2AC4, H2AZ2, H2BC12L, H2BC9, H3-3A, HAUS1, HAUS4, HAUS5, HAUS7, HAX1, HBS1L, HCFC1, HCST, HDLBP, HEATR5A, HELLS, HENMT1, HERC5, HIF1A, HJURP, HLA-A, HLA-C, HLTF, HM13, HMGA1, HNRNPA1, HNRNPA2B1, HNRNPA3, HNRNPAB, HNRNPC, HNRNPD, HNRNPDL, HNRNPH3, HNRNPK, HNRNPL, HNRNPU, HNRNPUL1, HSP90AA1, HSP90AB1, HSPA4, HSPA8, HSPD1, HSPE1, HTRA2, IARS1, ID3, IFI16, IFT122, IGF2BP3, IK, IKBKG, IKZF1, IKZF2, IL32, ILF3, IMPDH2, INO80C, INTS11, INTS4, INTS7, IPO5, IRAK1, ITGA4, ITGB1, ITGB2, ITPRIPL1, JKAMP, JMJD6, JPT1, JRK, JUNB, KAT6B, KBTBD11, KCNK2, KCTD10, KDM3B, KDM4A, KDM4B, KDM6B, KEAP1, KHDRBS1, KHSRP, KIF11, KIF20B, KLHL21, KLHL8, KMT5A, KNL1, KPNA2, KRAS, LAIR1, LAP3, LAPTM4A, LARP4, LARS1, LASP1, LAX1, LCK, LDHA, LDHB, LDLRAD4, LEO1, LMNB1, LRRC41, LRWD1, LSM14B, LTA4H, LTAP1, LUZP1, MACROH2A1, MAD2L2, MAGED2, MAGOH, MAP1S, MAP2K3, MAP2K7, MAP3K2, MAPK10, MARCHF6, MARF1, MBNL1, MC1R, MCL1, MCM2, MCM3, MCM3AP, MCM7, MDM2, MEAF6, MED16, MED23, MED25, MED27, MED4, METTL13, MIB1, MICAL1, MIS18A, MIS18BP1, MKRN2, MLST8, MMGT1, MOB1A, MORC3, MORF4L1, MOV10, MPDU1, MPP1, MRFAP1L1, MSH6, MSMO1, MSTO1, MTFR2, MTHFD1, MTO1, MTOR, MTX1, MYB, MYC, MYEF2, MYH10, MYH11, MYL1, MYL12A, MYL6B, MYO1G, MYO7A, MYO7B, MYSM1, N4BP2, NAA15, NAA38, NAE1, NAP1L4, NASP, NBN, NBR1, NCAPD2, NCAPG2, NCAPH2, NCBP2, NCKAP5L, NCKIPSD, NCOA4, NDC80, NDUFA13, NDUFB10, NEURL4, NFXL1, NFYC, NGLY1, NLRC3, NLRC5, NME2, NOB1, NONO, NOP9, NPAS2, NPAS3, NPM1, NR4A2, NRF1, NSFL1C, NSUN5, NTPCR, NUDT16L1, NUDT21, NUDT22, NUF2, NUP133, NUP155, NUP160, NUP188, NUP58, NUP98, OARD1, OGA, OTUB1, PABPC1, PABPN1, PACRG, PAFAH1B1, PAK3, PARP14, PARP16, PARPBP, PBRM1, PCLAF, PCM1, PCYT1A, PDCD6IP, PDS5A, PES1, PEX19, PFAS, PFKP, PFN2, PGAM5, PGK1, PIAS2, PIK3C2B, PIP4P1, PIP5K1A, PITPNB, PJA2, PKM, PLEC, PLEKHG4, PML, PMPCA, POLD2, POLH, POLK, POLR1B, POLR1E, POLR1G, POLR2B, POLR2F, POMP, POMT1, PPFIA1, PPIA, PPP1CA, PPP1R7, PPP2CB, PPP2R1A, PPP3R1, PPP6C, PRDM6, PRDX1, PRKAR1A, PRKCQ, PRKDC, PRKRA, PRMT1, PRPH, PRPS1, PRR12, PSAT1, PSMA2, PSMA3, PSMA4, PSMA6, PSMA8, PSMB8, PSMB9, PSMC5, PSMD2, PSMD4, PTBP1, PTDSS1, PTGES3, PTPN22, PTPN7, PTPRC, PTTG1, PTTG1IP, PUF60, RAB11FIP5, RAB5A, RAB7A, RABGEF1, RABGGTB, RAD21, RAD23B, RANBP1, RANBP9, RANGRF, RBCK1, RBM23, RBM4, RBM4B, RBMS1, RBMX, RBP2, RDH11, RELL1, RFC4, RGPD3, RGS9, RHOA, RHOT1, RIOK3, RNF114, RNF123, RNF213, RNF5, RNGTT, RP1, RPL10, RPL11, RPL23A, RPL24, RPL7, RPRD2, RPS24, RPS3, RPS4X, RPS4Y1, RPS6KA1, RPSA, RTEL1, RTN3, RUFY2, RUMY2, RUNDC1, RUNX1, RUNX2, RUVBL2, SAE1, SBF1, SCAF1, SCAF4, SCAMP1, SCAMP3, SCAPER, SCCPDH, SCLY, SEC11A, SEH1L, SELENOS, SENP3, SEPTIN7, SERBP1, SETX, SF3B2, SF3B6, SFN, SGSM3, SH3GLB1, SIN3B, SINHCAF, SIRT6, SIVA1, SKP1, SKP2, SLA2, SLC15A4, SLC1A5, SLC29A1, SLC30A5, SLC38A2, SLC3A2, SLC44A1, SLC7A1, SLC7A5, SLCO4A1, SMARCA4, SMARCAD1, SMARCB1, SMARCC2, SMARCD1, SMARCD2, SMARCE1, SMC1A, SMC2, SMCHD1, SMG7, SNAPC3, SNF8, SNRNP200, SNRNP70, SNRPB, SNRPG, SPC25, SPG11, SPG21, SPINK13, SPTBN1, SQSTM1, SRRT, SRSF6, SSBP1, SSPN, ST13, STAM, STAT3, STAU2, STIL, STMN2, STOX1, STX5, STXBP2, SUMO1, SUMO3, SUMO4, TADA2B, TAP2, TARDBP, TBC1D10A, TBC1D15, TBCD, TBL2, TCEA1, TCEAL2, TCEAL4, TCF7, TDP2, TECR, TEDC1, TESPA1, THEMIS, THOC2, TIMM8B, TLE5, TMBIM6, TMCO1, TMEM131L, TMEM209, TMEM230, TMEM59, TMPO, TMSB4X, TMUB1, TMX1, TOM1, TOP2A, TOP2B, TOPORS, TP53BP2, TPI1, TRAF4, TRAPPC13, TRAPPC4, TRIM11, TRIM21, TRIM23, TRIM28, TRIM34, TRIM4, TRIM41, TRIM5, TRIP12, TRMT112, TRMT6, TRNAU1AP, TRPC4AP, TSC2, TSEN54, TTN, TTYH3, TUBA1A, TUBA1C, TUBA4A, TUBB2B, TUT7, TXNL1, TYW1B, UBAC2, UBASH3A, UBE2D3, UBE2K, UBE2V1, UBE3A, UBE4A, UBQLN1, UBR2, UBTF, UBXN1, UBXN6, UBXN7, UCHL5, UHRF1, UIMC1, UNC45A, UNG, URB1, USP5, UTP18, UXT, VAMP1, VANGL1, VARS1, VCP, VHLL, VPS13C, WDR1, WDR33, WDR59, WDR6, WDR74, WDR77, WDR82, WIPI2, WIZ, WRNIP1, WWOX, XAB2, XBP1, XIAP, XPNPEP1, XRCC6, XRN1, YBX1, YBX3, YOD1, YWHAB, ZAP70, ZBP1, ZC3H11A, ZC3H14, ZC3H7A, ZC3HC1, ZDHHC17, ZFAND2B, ZFAND5, ZFAND6, ZFP36L1, ZKSCAN1, ZMYM2, ZMYM3, ZNF143, ZNF264, ZNF277, ZNF280C, ZNF451, ZNF574, ZNF717, ZNF761, ZNF91, ZNG1F, ZUP1

Column: ncomms10963-s4.xlsx-Udeshi_et_all_2012_GG-sites-Unnamed_5
Caption: Supplementary Table 3Comparison with ubiquitomes
Genes (619): ABCD3, ABCE1, ABCG1, ABHD17B, ABI1, ABI2, ACACA, ACOT7, ACOX2, ACP1, ACSL4, ACTA1, ACTA2, ACTG1, ADAR, ADARB1, ADI1, AGAP2, AHCTF1, AK2, ALDH18A1, ALDH1A2, ALDOB, ALDOC, ALG3, AMBRA1, AMPD3, ANKFY1, ANKHD1, ANP32E, AP2S1, AP5Z1, APC2, APPL1, ARCN1, ARHGEF1, ARHGEF3, ARHGEF6, ARHGEF7, ARIH1, ARL6IP4, ARPC5, ASXL2, ATG3, ATP13A1, ATP1A2, ATP2A2, ATP2A3, ATP2B2, ATP6V1A, ATP6V1E1, ATXN3, AURKB, BABAM1, BABAM2, BAG6, BAZ1A, BAZ1B, BCAP31, BCL11B, BIRC2, BOLA2B, BRCC3, BTF3, BZW1, CAMK2G, CAPRIN1, CAPZA2, CASP2, CBLB, CCDC14, CCP110, CCT6B, CD1E, CD247, CD28, CD82, CD99, CDC50A, CDCA7, CDCA7L, CDK11B, CDK5RAP3, CELF1, CEP152, CEP250, CEP55, CEP78, CFAP36, CHD8, CHL1, CHMP1A, CKLF, CLTCL1, CMPK1, CNBP, CNOT10, CNPPD1, CNTROB, COMMD6, COPS8, CPNE1, CREB3L4, CRY1, CSN2, CTNNBL1, CUL3, CYFIP2, CYLD, DAXX, DBN1, DCTN1, DCTN3, DCUN1D1, DDX17, DDX39A, DES, DFFB, DGKA, DIS3, DNAJA1, DNAJB6, DSTN, DTL, DYNC1H1, DYNLRB1, DYSF, EHMT1, EID1, EIF2A, EIF2B4, EIF3CL, EIF3K, EIF3L, EIF4A1, EIF4A2, EIF4G1, EIF4G2, EIF4H, EIF5A2, ELF2, ELMO1, EML3, EMSY, ENO1, EPS15, ERCC2, ESYT1, ESYT2, ETS1, EXOC4, EXOSC9, EZH2, FAF2, FANCI, FASTKD1, FBXO21, FCRLB, FERMT3, FGFR1, FILIP1, FIP1L1, FLNB, FNBP1, FRMD8, FUBP1, FUBP3, GABRB3, GANAB, GAPDH, GART, GFPT1, GGA1, GIGYF2, GIMAP5, GIPC1, GLIPR2, GLMN, GLUL, GLYR1, GNB2, GNL3, GPANK1, GPATCH8, GRK3, GSK3A, GSPT1, GSTO1, GTF2I, GYS1, H1-1, H1-3, H2AC13, H2AC18, H2AC4, H2AZ2, H2BC9, H3-3B, HAND2, HAUS1, HAUS4, HAUS6, HAUS7, HAX1, HBS1L, HCFC1, HEATR5A, HELLS, HERC4, HERC5, HIF1A, HJURP, HLA-A, HLA-B, HLTF, HM13, HMGA1, HMGB1, HMGB2, HNF1A, HNRNPA1, HNRNPA2B1, HNRNPAB, HNRNPC, HNRNPD, HNRNPDL, HNRNPH2, HNRNPH3, HNRNPK, HNRNPM, HNRNPUL1, HSP90AA1, HSP90AB1, HSPA2, HSPA8, HSPBP1, HSPD1, HSPH1, HTRA2, HUWE1, IFFO1, IFI16, IFT122, IGF2BP1, IGF2BP3, IKBKG, IKZF1, IKZF2, IL32, ILF3, INTS11, INTS7, IPO4, IPO5, IRAK1, IST1, ITPA, ITPRIPL1, JKAMP, JPT1, KCNAB2, KCTD10, KDM1A, KDM5B, KDM6B, KHDRBS1, KIF20B, KIRREL1, KMT5A, KRAS, LAIR1, LAP3, LARP4, LAS1L, LASP1, LAX1, LDHA, LDLRAD4, LMNA, LMNB2, LNPEP, LRRC41, LSM14B, LTA4H, LTAP1, MACF1, MACROH2A1, MAD2L2, MAEA, MAGED1, MAGED2, MAGOHB, MAP1S, MAP2K3, MAP2K7, MAP4K2, MAP4K4, MAP7D1, MAPK8, MARF1, MCM2, MCM7, MDM2, MED12, MED16, MED23, MED25, MED27, MED4, MFN1, MICAL1, MIS18BP1, MKRN1, MLST8, MOB1B, MORC3, MORF4L1, MPST, MRFAP1L1, MSTO1, MTFR2, MTHFD1, MTPN, MTX1, MYB, MYH11, MYL1, MYL12A, MYLK, MYO1G, MYO7A, MYO7B, NAA15, NAA38, NAA50, NAE1, NAP1L4, NAPRT, NBEAL2, NBR1, NCAPH, NCBP2, NCKAP5L, NCKIPSD, NET1, NFXL1, NGLY1, NLRC5, NME1, NOB1, NONO, NPHP4, NPLOC4, NRF1, NSFL1C, NSUN5, NXF1, ODF2, OGFR, P2RY4, PABPC1, PABPC4, PABPN1, PARP16, PARPBP, PBRM1, PCBP2, PCID2, PCLAF, PCM1, PCYT1A, PES1, PEX19, PFN2, PGD, PHF6, PHF8, PIAS2, PIGU, PIP5K1A, PITPNB, PKM, PLEC, PLEKHB2, PLEKHG6, PLS3, PMF1, PML, POLD2, POLK, POLR1B, POLR2F, POMP, PPAN, PPFIA2, PPIH, PPP1CA, PPP1CB, PPP1R7, PPP2R1A, PPP4R1, PPP4R2, PRDX4, PRKCQ, PRKDC, PRMT1, PRMT2IP, PRPH, PSMA1, PSMA4, PSMA8, PSMC4, PSMD6, PTBP1, PTBP3, PTOV1, PTP4A2, PTPN6, PTPRC, PUM2, RAB11FIP5, RAB1A, RAB7A, RABGEF1, RALY, RAN, RANBP1, RANGRF, RAX, RBBP7, RBM23, RBM4, RBMS1, RFC4, RGPD3, RGS9, RHOC, RHOT1, RICTOR, RIOK3, RNASE11, RNF114, RNF123, RNF13, RNF213, RNF216, RNF31, RNF5, RPA2, RPL10, RPL11, RPL15, RPRD2, RPS21, RPS24, RPS9, RTEL1, RTN3, RUMY1, RUNX1, RUVBL2, SBF1, SCAF4, SCLY, SEC11A, SELL, SEPTIN1, SERBP1, SETX, SF3B2, SGSM3, SHMT1, SHMT2, SINHCAF, SIRT6, SKP1, SKP2, SLA2, SLC15A4, SLC1A5, SLC30A5, SLC38A2, SLC3A2, SLCO4A1, SMAD2, SMARCA4, SMARCB1, SMARCC2, SMARCD2, SMC1A, SMC2, SMC4, SMG7, SNRNP200, SNRPB, SNX5, SPINK13, SPINT2, SPTB, SPTBN1, SPTLC1, SQSTM1, SREBF1, SRP9, SRRT, SRSF1, SRSF3, SRSF7, SRSF8, ST13, STAM, STARD4, STMN1, STMN2, STOX1, STX5, SUMO1, SUMO3, SUMO4, SUPT6H, SUV39H1, SYNGR1, TADA2B, TAOK1, TAP2, TAPBP, TBC1D10A, TBC1D2B, TCEA1, TECR, TEDC1, TESPA1, THEMIS, TIMM23, TMEM131L, TMEM230, TMEM59, TMSB4X, TMUB1, TMX1, TOM1, TOP2A, TOPORS, TP53RK, TRAF2, TRAF4, TRAPPC3, TRAPPC4, TRIM4, TRIM5, TRNAU1AP, TRPC4AP, TSC2, TTC14, TTC4, TTK, TTN, TUBA1C, TUBA4A, UBA1, UBA6, UBAP2L, UBASH3A, UBC, UBE2C, UBE2D2, UBE2D3, UBE2K, UBE2V1, UBE4B, UBR5, UBTF, UBXN6, UCKL1, UHRF1, UNG, UPF1, USP11, USP13, USP36, VAMP1, VARS1, VDAC2, VPS45, WDR1, WDR48, WDR6, WIPI2, WIZ, WRNIP1, WTAP, WWOX, XAB2, XBP1, XPNPEP1, XRCC6, YBX1, YBX3, YOD1, YWHAB, ZC3H11A, ZC3H14, ZC3H7A, ZC3HAV1, ZC3HC1, ZDHHC13, ZFAND2B, ZFAND5, ZFAND6, ZFP36L1, ZFYVE28, ZMYM2, ZMYM3, ZNF143, ZNF277, ZNF451, ZNF700, ZNF91, ZNG1E

Column: ncomms10963-s4.xlsx-Udeshi_et_all_2012_GG-sites-Unnamed_6
Caption: Supplementary Table 3Comparison with ubiquitomes
Genes (524): ABCE1, ABHD17B, ABI1, ABI2, ACACA, ACOT7, ACP1, ACSL4, ACTA2, ACTG1, ADAR, ADI1, AHCTF1, AHCYL1, AK2, ALDH18A1, ALDOB, ALDOC, ALMS1, AMPD3, ANKFY1, AP2S1, APEH, APPL1, ARHGEF1, ARHGEF2, ARHGEF6, ARL6IP4, ARL6IP5, ARPC5, ATG3, ATIC, ATP13A1, ATP2A2, ATP2A3, ATP2B4, ATP2C1, ATP6V1E1, ATXN3, BABAM1, BABAM2, BAG6, BAZ1A, BAZ1B, BCOR, BKGD, BOLA2, BRCC3, BRI3, BTF3, BTN3A1, CAMK2G, CAPRIN1, CBLB, CBX3, CCDC14, CCT3, CCT7, CD1E, CD247, CD28, CD46, CD82, CDC50A, CDCA7, CDK11B, CDK5RAP2, CDK5RAP3, CELF1, CELF2, CEP131, CEP55, CEP57, CFAP36, CHTF18, CKLF, CLINT1, CLTC, CLTCL1, CNBP, CNTROB, COPS2, COPS8, CPNE1, CTBP1, CTNNBL1, CUTC, CYLD, DAXX, DDX11, DDX17, DDX3Y, DFFB, DGKA, DGUOK, DIS3, DMD, DNMT1, DPP9, DYNC1H1, DYNLRB1, DYSF, EHMT1, EID1, EIF2A, EIF3CL, EIF3D, EIF3I, EIF3K, EIF3L, EIF4A3, EIF4G1, EIF5AL1, ELF2, EMSY, ENO1, EPS15, EPS15L1, ESYT1, ETS1, EXOSC9, EZH2, F2R, FAM162A, FANCD2, FANCI, FBH1, FCRL2, FERMT3, FGFR1, FHIP1B, FKBP1A, FPGS, FUBP1, GABRB3, GAPDH, GART, GFPT1, GIGYF2, GIMAP5, GLMN, GLYR1, GNAI2, GNAS, GNB1, GPATCH8, GPS1, GRK3, GTF2B, GTF2I, H1-3, H1-4, H1-6, H2AC15, H2AC18, H2AC8, H2AZ2, H2BC18, HADH, HAUS1, HAUS4, HAX1, HCFC1, HDAC1, HELLS, HERC5, HIF1A, HLA-A, HLA-B, HLTF, HM13, HMGA1, HMGB2, HNRNPA1, HNRNPA3, HNRNPAB, HNRNPC, HNRNPD, HNRNPDL, HNRNPH2, HNRNPH3, HNRNPM, HNRNPU, HNRNPUL1, HSP90AA1, HSPA1A, HSPA8, HSPD1, HTRA2, HUWE1, IFFO1, IFI16, IFT122, IK, IKBKG, IKZF2, IL32, ILF3, IMP3, INTS11, INTS7, IPO5, IRAK1, ITGA4, ITM2B, ITPA, JKAMP, JMJD6, JPT1, KAT6B, KCNAB2, KDM1A, KDM5A, KDM5B, KDM6B, KIF20B, KIF22, KIRREL1, KMT5A, KNL1, KRAS, KRIT1, LAIR1, LAP3, LARP4, LASP1, LMNA, LRRC41, LSM14B, LTAP1, MACROH2A1, MAGED1, MAGED2, MAP2K3, MAP2K7, MAP4K2, MAP4K4, MAPK3, MAPK8, MARF1, MAT2B, MBNL1, MCM2, MCM5, MCM7, MEAF6, MED12, MED16, MED25, MED27, MED4, METTL13, MICAL1, MKRN1, MKRN2, MLST8, MOB1B, MPDU1, MPP1, MTHFD1, MTX1, MUC13, MYB, MYEF2, MYH10, MYL12A, MYO7A, MYSM1, N4BP2, NAA38, NAA50, NAE1, NAP1L4, NCAPH, NCAPH2, NCBP2, NCKAP5L, NCKIPSD, NET1, NFXL1, NFYC, NGLY1, NLRC3, NLRC5, NME1, NOMO2, NONO, NPLOC4, NSFL1C, NSUN5, NUBP1, NUF2, NUP50, NUP58, NUP98, OARD1, ODF2, OTUB1, PABPC1, PABPC4, PABPN1, PAK3, PARP14, PARP16, PARPBP, PBRM1, PCBP2, PCM1, PCYT1A, PDCD6IP, PFDN5, PFKFB3, PFKP, PFN2, PGK2, PIAS2, PIGU, PIP5K1A, PJA2, PKM, PLEKHB2, PLEKHG6, PLS1, PML, POLD2, POLK, POLR1C, POMP, POMT1, PPP1CA, PPP1CB, PPP1R7, PPP4R1, PRDX4, PRKDC, PRKRA, PRPH, PSMA2, PSMA3, PSMA8, PSMB7, PSMC4, PTBP1, PTBP3, PTMA, PTP4A2, PTPN7, PTPRC, PUF60, PUM2, RAB7A, RABGEF1, RAD23A, RALY, RANBP1, RANGRF, RASGRP2, RBM23, RBM4, RBMS1, RDH11, RFC4, RHCE, RHOT1, RIT1, RNASE11, RNF123, RNF13, RNF213, RNF216, RNF31, RNF44, RNF5, RPA2, RPL10, RPL11, RPL3, RPRD2, RPS2, RPS4X, RPS6KA1, RPS8, RPS9, RTN3, RUMY2, RUNX1, SAE1, SBF1, SCAMP3, SCAPER, SCLY, SEC11A, SEH1L, SELENOS, SERBP1, SET, SFN, SH3GLB1, SHMT1, SIN3B, SIRT6, SKP1, SLA2, SLC15A4, SLC3A2, SLC7A1, SMAD2, SMAD5, SMARCA4, SMARCB1, SMARCC2, SMARCD2, SMC1A, SMC4, SMG7, SNRNP200, SNRNP70, SNRPB, SOAT1, SON, SPTBN1, SQSTM1, SREBF1, SRRT, SRSF7, SRSF8, STAU2, STIL, STK24, STMN2, STOX1, STX5, SUMO1, SUMO3, SUMO4, SUPT6H, SYNE2, TADA2B, TAOK1, TBC1D10A, TBC1D15, TCF7, TECR, TEDC1, TESPA1, THEMIS, TMEM131L, TNRC6B, TOP2A, TOPORS, TP53BP2, TPM3, TPT1, TRAF2, TRIM23, TRIM28, TRIM4, TRIM5, TRNAU1AP, TRPC4AP, TSC2, TTN, TUBA1C, TUBA3C, TUBA4A, TUBB8, U2AF1, UBA1, UBA6, UBAC2, UBAP2L, UBE2D2, UBE2D3, UBE2K, UBE2V1, UBE3A, UBQLN1, UBR2, UBTF, UBXN6, UCHL5, UCK1, UCKL1, UFD1, UIMC1, UNG, UPF1, USP13, USP22, USP34, VAMP1, VARS2, VPS13C, VPS16, WDR33, WDR48, WDR59, WDR77, WIPI2, WRNIP1, WWOX, XIAP, XPNPEP1, YBX3, YOD1, YWHAB, ZAP70, ZC3H14, ZC3H7A, ZC3H7B, ZC3HAV1, ZC3HC1, ZDHHC17, ZFP36L1, ZFYVE28, ZMYM3, ZNF112, ZNF143, ZNF277, ZNF3, ZNF543, ZNF729, ZNF761, ZNF778

Column: ncomms10963-s4.xlsx-Udeshi_et_all_2012_GG-sites-Unnamed_7
Caption: Supplementary Table 3Comparison with ubiquitomes
Genes (398): ABCG1, ABHD17A, ABI1, ABI2, ACOT7, ACSL4, ACTA1, ACTB, ADAR, ADARB1, ADSL, AHCTF1, AHCYL1, AK2, ALDH18A1, AMBRA1, ANKHD1, ARHGEF7, ARPC5, ATP12A, ATP13A1, ATP1A1, ATP2A1, ATP2A2, ATP2B4, ATP2C1, ATP6V1E1, ATXN3, AURKB, AURKC, BABAM1, BABAM2, BAG6, BCL11A, BKGD, BOLA2, BRCC3, BSG, BTN3A1, BZW1, CACYBP, CAMK2G, CAPRIN1, CAPZB, CBLB, CCT3, CD1E, CD247, CD28, CD46, CDC42BPA, CDCA7, CDCA7L, CDK5RAP3, CELF1, CELF2, CEP55, CEP57, CFAP36, CHD5, CHTF18, CKLF, CKS1B, CLINT1, CLTC, CLTCL1, CNBP, CNTROB, CRY2, CSDE1, CTBP1, CTNNBL1, CYFIP2, DCUN1D1, DDX11, DDX17, DDX3Y, DHDDS, DIAPH1, DMD, DNMT1, DPP9, DSTN, DTL, DYSF, EID1, EIF3L, EIF4A2, EIF4A3, EIF4G2, EIF4H, ELF2, ELMO1, EMSY, ESYT2, EXOSC9, EZH2, FAF1, FANCI, FBXO21, FCRLB, FERMT3, FHIP2A, FLG, FLNB, FNBP1, FUBP1, GANAB, GART, GDI2, GFPT2, GGA1, GIMAP5, GLMN, GLYR1, GNAI2, GNAS, GPANK1, GPATCH8, GPS1, GRK3, GTF2I, H1-3, H1-4, H2AC16, H2AC19, HADH, HAUS4, HAX1, HBS1L, HCFC1, HELLS, HERC4, HJURP, HLTF, HM13, HMGA1, HNF1A, HNRNPA1, HNRNPA1L2, HNRNPAB, HNRNPC, HNRNPCL1, HNRNPD, HNRNPH2, HNRNPK, HNRNPM, HNRNPU, HNRNPUL1, HSP90AA1, HSP90AB1, HSPA1A, HSPA1B, HSPA8, HSPBP1, HSPD1, HSPH1, HTRA2, HUWE1, IFFO1, IFI16, IFT122, IGF2BP3, IKBKG, IKZF1, IKZF2, IL32, ILF3, INTS11, IPO5, IRAK1, IST1, ITGA9, JMJD6, JPT1, KAT6B, KCNK2, KDM1A, KDM5A, KDM5B, KHDRBS1, KHDRBS2, KIF20B, KIF22, KIRREL1, KNL1, LAIR1, LARP4, LDHA, LMNA, LRRC41, LSM14B, LTAP1, MAEA, MAGOH, MAP2K3, MAP2K7, MAPK3, MAPK8, MARF1, MBNL1, MCM7, MDM2, MEAF6, MED12, MED16, MED23, MED25, METTL13, MIS18BP1, MKRN1, MOB1A, MORF4L1, MOV10, MPP1, MRPS18C, MSTO1, MTX1, MYC, MYH10, MYH11, MYLK, MYO7A, NAA15, NAP1L4, NAPRT, NASP, NCKAP5L, NCKIPSD, NLRC3, NLRC5, NME1, NSFL1C, NUP58, ODF2, OGA, OTUB1, PABPC1, PAK3, PARP14, PBRM1, PCID2, PCYT1A, PEX19, PFKFB3, PGAM4, PGK2, PHF8, PIAS2, PITPNB, PJA2, PKM, PLEC, PLEKHB2, PMF1, PML, POLD2, POLK, PPAN, PPFIA2, PPIH, PPP1CA, PPP1R7, PRKAR1B, PRMT1, PROK2, PRPH, PSMA1, PSMA8, PSMC4, PSMD4, PSMD6, PTBP3, PTGES3, PTMA, PTOV1, PTP4A2, RAB1A, RAB7A, RABGEF1, RALY, RANBP1, RANGRF, RASGRP2, RBCK1, RBM23, RBM4, RELL1, RFC4, RGPD4, RHOC, RHOT1, RICTOR, RNF114, RNF123, RNF13, RNF213, RNF216, RNF38, RNGTT, RPA2, RPL10, RPL10L, RPL11, RPL7A, RPRD2, RPS4Y1, RPS6, RTEL1, RTN3, RUNX1, RUNX2, SBF1, SCAF4, SCAPER, SET, SGSM3, SKP1, SLC3A2, SLCO4A1, SMAD2, SMARCB1, SMARCD2, SMC2, SNRNP200, SNRNP70, SNRPB, SOAT1, SON, SPTBN1, SQSTM1, SREBF1, SRP9, SRRT, SRSF7, SRSF8, SSBP1, STARD13, STAU2, STK24, STMN1, STOX1, SUMO1, SUMO3, SUMO4, SYNE2, TAP2, TDP2, THEMIS, TMCO1, TMEM131L, TMEM230, TMUB1, TOP2A, TRIM23, TRIM27, TRIM28, TRIM34, TRIM5, TSC2, TTN, TTYH3, TUBA3D, TUBA4A, TUBB, TUBB3, TUT7, TXNRD1, TYMS, U2AF1L4, UBE2D2, UBE2V1, UBE3A, UBE4B, UCHL5, UCK1, UFD1, UIMC1, UNG, UPF1, USP22, VAMP2, VDAC2, WDR33, WDR59, WRNIP1, XBP1, XRCC6, YBX3, YWHAZ, ZC3H14, ZC3H7A, ZDHHC17, ZFAND6, ZMYM2, ZNF3, ZNF76, ZNF778

Column: ncomms10963-s4.xlsx-Udeshi_et_all_2012_GG-sites-Unnamed_8
Caption: Supplementary Table 3Comparison with ubiquitomes
Genes (344): ABCG1, ABHD17A, ABI1, ACOT7, ACSL4, ACTA1, ACTB, ACTG2, ADAR, ADSL, AHCTF1, AHCYL1, AIF1, AK2, ALDH18A1, ALMS1, ARF3, ARHGEF2, ARHGEF6, ARHGEF7, ASXL1, ATP12A, ATP1A1, ATP2A2, ATXN3, AURKB, AURKC, BABAM1, BABAM2, BAG6, BAZ1A, BAZ1B, BCL11A, BCOR, BOLA2B, BRCC3, BTN3A1, BZW1, CAMK2G, CAPRIN1, CAPZB, CBLB, CBX3, CCT3, CD1E, CD247, CDCA7, CDK11B, CELF1, CELF2, CLINT1, CLTCL1, CMPK1, CNBP, CNTROB, CPNE1, CSDE1, CTNNBL1, DCTN3, DCUN1D1, DDX11, DGUOK, DHDDS, DMD, DNMT1, DSTN, DYNC1H1, DYNLL2, DYNLRB1, DYSF, EHMT1, EID1, EIF3D, EIF3L, EIF4A2, EIF4G1, EIF4H, ELF2, EMSY, ENO1, ESYT1, ESYT2, ETS2, EXOSC9, EZH2, FAF1, FANCD2, FANCI, FBH1, FBXO21, FCRLB, FERMT3, FGFR1, FHIP2A, FIP1L1, FPGS, FUBP1, GANAB, GART, GIGYF2, GIMAP5, GLMN, GLYR1, GNAI2, GNAS, GPANK1, GTF2I, H1-4, H1-6, H2AC13, H2AC17, H4C2, HAUS4, HAUS6, HAUS7, HAX1, HBS1L, HCFC1, HDAC2, HELLS, HIF1A, HJURP, HLA-B, HLTF, HM13, HMGA1, HNRNPA1, HNRNPAB, HNRNPC, HNRNPCL1, HNRNPD, HNRNPU, HNRNPUL1, HSP90AA1, HSPA1B, HSPA8, HTRA2, IFFO1, IFI16, IFT122, IGF2BP3, IK, IKZF1, IKZF2, IL32, ILF3, IPO5, ITM2C, KAT6B, KCNAB3, KDM1A, KHDRBS2, KIF1B, KIF20B, KIRREL1, KMT5A, LAIR1, LARP4, LDHAL6A, LMNA, LRRC41, LSM14B, LTAP1, MAP2K3, MAP2K7, MAP4K4, MAPK1, MAPK3, MAPK8, MARF1, MAT2B, MBNL1, MCM2, MDM2, MEAF6, MED12, MED16, MED25, METTL13, MICAL1, MIS18BP1, MOB1A, MORF4L1, MPP1, MRPS18C, MSTO1, MTX1, MYC, MYEF2, MYH11, MYO7A, NAA15, NBEAL2, NBR1, NCAPH2, NCBP2, NCKAP5L, NCKIPSD, NCOA4, NFYC, NGLY1, NLRC3, NLRC5, NME2, NSUN5, NUP98, OGA, OTUB1, PABPC1, PABPC4, PAK3, PBRM1, PCBP2, PCYT1A, PFKP, PGAM4, PIP5K1A, PKLR, PKM, PLEC, PML, POLK, POLR1C, POLR1G, POTEE, PPP1CA, PPP1R7, PRMT1, PROK2, PRPH, PSMA1, PSMA8, PTBP1, PTBP3, PTP4A1, PTPRC, PUF60, PUM2, RAB7A, RALY, RANGRF, RBBP7, RBM23, RBM39, RBM4, RBP2, RDH11, RGPD4, RHOC, RHOT1, RPL10, RPL11, RPL3, RPL9, RPRD2, RPS4Y1, RPS9, RTEL1, RTN3, RUNX1, RUNX2, SCAPER, SERBP1, SETX, SGSM3, SKP1, SLC3A2, SLCO4A1, SMARCA4, SMARCB1, SMARCD2, SMC2, SMG7, SNRNP70, SON, SPAG9, SQSTM1, SREBF1, SRRT, SRSF1, SRSF8, ST13, STIL, STK3, STMN2, SUMO1, SUMO3, SUPT6H, TAP2, TCF7, TDP2, THEMIS, TMEM131L, TMUB1, TMX1, TOM1, TOP2A, TPM3, TRAF2, TRIM23, TRIM28, TRIM5, TSC2, TTN, TUBA1A, TUBA4A, TUBAL3, TUT7, U2AF1, U2AF1L4, UBAP2L, UBB, UBE2V1, UBE3A, UBTF, UCHL5, UCK1, UCKL1, UFD1, UNG, VAMP2, VPS13C, WDR48, WIPI2, WRNIP1, XRCC6, YBX3, YOD1, YWHAB, YWHAH, ZC3H14, ZC3H7A, ZC3H7B, ZC3HAV1, ZC3HC1, ZFAND6, ZFYVE28, ZMYM2, ZMYM3, ZNF3, ZNF433, ZNF451, ZNF721, ZNF76
